Source: Rummagene, which extracts columns of genes from supplementary tables. Genes are given as human symbols even where the study used another organism, and not in the table's order.

Genes (830): AAMP, ABCE1, ABCF2, ABHD10, ABT1, ACAA1, ACAA2, ACAD9, ACADM, ACADVL, ACAT2, ACIN1, ACOT13, ACOT7, ACOT8, ACOT9, ACOX1, ACTR10, ACY1, ADA, ADH5, AFG1L, AGA, AHCY, AHNAK, AIFM1, AK2, AK3, AKT1S1, ALAD, ALDH1A1, ALDH1A2, ALDH2, ALDH5A1, ALDOA, ALDOC, ALYREF, ANTXR2, APEH, APIP, APOB, APOBEC3G, APOBR, ARG2, ARGLU1, ARL5A, ARL6IP4, ARL8B, ARPC1A, ARPP19, ARSA, ARSB, ASAH1, ATF1, ATG13, ATOX1, ATP5F1A, ATP5F1B, ATP5F1C, ATP5F1E, ATP5IF1, ATP6V1A, BABAM2, BACH1, BAG2, BAG3, BANF1, BCAP31, BCAT1, BCAT2, BCL7A, BCLAF1, BLMH, BOLA3, BPGM, BPNT1, BRCC3, BSG, BTF3, BTF3L4, BYSL, CALB1, CALU, CANX, CAPRIN1, CARS2, CASC3, CASP3, CASP6, CAST, CAT, CBR4, CCDC117, CCDC12, CCDC124, CCDC50, CCNH, CCT2, CCT3, CCT4, CCT5, CCT6A, CCT7, CCT8, CD47, CD55, CD59, CD63, CDC42BPA, CDC42EP4, CDK7, CDV3, CFDP1, CHAF1B, CHCHD2, CHCHD3, CHCHD7, CHMP4A, CHMP4B, CHMP5, CHTF8, CIRBP, CLSPN, CLTA, CLTB, CLYBL, CMTM6, CNBP, CNOT12, CNPY3, COG8, COPS3, COPS8, COX4I1, COX5A, COX5B, CPQ, CREB1, CRELD2, CSRP1, CSTA, CSTF1, CSTF3, CTBP1, CTCF, CTH, CTPS2, CTSC, CTTN, CWC15, CYB5R2, DAP, DBN1, DCAF13, DCD, DCTD, DDB1, DDX21, DDX49, DECR1, DENND2C, DGUOK, DHRS2, DIABLO, DKC1, DLAT, DLD, DLST, DNAJC14, DNASE2, DNLZ, DNPEP, DPAGT1, DPH7, DPP7, DTD1, ECH1, ECHDC1, ECI1, EDF1, EEA1, EFTUD2, EIF1, EIF3A, EIF3L, EIF4A3, EIF4B, EIF4EBP1, EIF6, ELAVL1, ELMO2, EMD, EMG1, ENO1, ENO2, ENO3, ENSA, ENY2, EPCAM, ERCC8, ERH, ETFA, ETFB, ETHE1, EWSR1, EXOSC1, EXOSC10, EXOSC2, EXOSC3, EXOSC4, EXOSC5, EXOSC6, EXOSC7, EXOSC8, EXOSC9, FAH, FAHD1, FAM107B, FASTKD2, FBL, FCGR2C, FHL3, FIP1L1, FIS1, FKBP3, FKBP7, FN1, FN3K, FN3KRP, FNBP4, FTH1, FTL, FUBP1, FUCA1, FUCA2, FUS, FXN, GALNS, GAPDH, GCDH, GCSH, GEMIN6, GGH, GGPS1, GK, GLRX, GM2A, GMNN, GMPR, GMPR2, GNG5, GNPDA1, GNPDA2, GNS, GOLGA2, GOT1, GOT2, GPALPP1, GPHN, GPN1, GPN2, GPN3, GPRIN1, GRPEL1, GSR, GSS, GSTT1, GTF2A1, GTF2A2, GUSB, H1-10, H1-2, H1-3, H1-5, H2AC7, H2AX, H3-3A, H4C1, HACL1, HADH, HARS2, HBA1, HBD, HBZ, HCLS1, HDHD2, HDHD3, HEMGN, HEXIM1, HIBADH, HINT2, HMBS, HMGA1, HMGCL, HNRNPA2B1, HNRNPA3, HNRNPAB, HNRNPC, HNRNPD, HNRNPDL, HNRNPH3, HNRNPL, HNRNPR, HOMER1, HPRT1, HRC, HSD17B10, HSD17B8, HSPA5, HSPA8, HSPA9, HSPD1, HSPE1, HTRA2, HYPK, ICAM1, ID1, IDH2, IDI1, IFI30, IFITM1, IGF2BP2, IGF2R, IKBKG, IL18, ILF3, IMMT, IMPA1, INTS4, ISCU, ISY1, ISYNA1, ITGA5, ITGB1, ITPA, JPT1, KCTD3, KGD4, KHK, KIAA1143, KPNA3, KTN1, KYAT3, KYNU, LACTB2, LAGE3, LAMP1, LAMP2, LAMTOR2, LAMTOR3, LANCL2, LAP3, LASP1, LBR, LDB1, LDHA, LDHB, LGALS3BP, LIMA1, LMAN2, LMNA, LMNB1, LMNB2, LPIN3, LRPAP1, LRRC59, LRRFIP1, LRRFIP2, LSM2, LSM4, LSM6, LSM7, LSM8, LTF, LTV1, MACROH2A1, MAGEA4, MAGEB2, MAK16, MAN2B1, MANF, MAP4, MAPDA, MAPT, MARS2, MCAM, MCCC1, MCCC2, MCEE, MDH2, MDP1, METTL5, METTL6, MFAP1, MIX23, MMAB, MNAT1, MOCS2, MRM3, MRPL12, MRPL17, MRPL39, MRPL46, MRPS11, MRPS23, MRPS27, MRPS28, MRPS34, MT2A, MTCP1, MTHFSD, MTREX, MYL4, MYO1C, NACA, NADK, NAGA, NAPRT, NAXD, NAXE, NCSTN, NDUFA2, NDUFA5, NDUFA7, NDUFAB1, NDUFAF2, NDUFS1, NDUFS6, NDUFV1, NDUFV2, NDUFV3, NECTIN2, NEFH, NENF, NFYA, NHERF1, NHERF2, NHLRC3, NHP2, NIF3L1, NIPSNAP1, NIPSNAP2, NIPSNAP3A, NIPSNAP3B, NME1-NME2, NME3, NME6, NMNAT1, NOC2L, NOL11, NOL7, NOLC1, NPC2, NPM3, NPTN, NQO2, NSF, NSRP1, NT5C, NUCB1, NUCB2, NUCKS1, NUDT1, NUDT16, NUDT5, NUP50, NUTF2, OAT, OGDH, OXNAD1, OXSM, P3H1, PAFAH1B1, PAICS, PAK1IP1, PARN, PARS2, PCBD1, PCBD2, PCCA, PCNP, PDAP1, PDCD5, PDCL, PDHA1, PDHB, PDHX, PDLIM1, PDXK, PDXP, PELP1, PER3, PEX19, PFDN5, PFDN6, PFKL, PFKM, PFKP, PGAM1, PGLS, PGM2, PGP, PHACTR4, PHB1, PHB2, PHF5A, PLA2G15, PLRG1, PLXNB2, PNISR, PNO1, POLDIP3, POLG2, POLR2G, POTEF, PPAT, PPCDC, PPP1R11, PQBP1, PRCP, PRDX3, PRDX4, PRG2, PRKCSH, PRKDC, PRPF19, PRPF3, PRPF4, PRPS1, PRPSAP2, PRRC1, PRRC2A, PRRC2C, PRTFDC1, PSAP, PSMA1, PSMA2, PSMA3, PSMA4, PSMA5, PSMA6, PSMA7, PSMB1, PSMB2, PSMB3, PSMB4, PSMB5, PSMB6, PSMB7, PSMC1, PSMD1, PSME3, PSME3IP1, PSMG3, PSMG4, PSPH, PTER, PTK7, PTMA, PTMS, PTPN1, PTPRA, PURA, PURB, PWP1, PXN, PYCR1, PYCR2, PYCR3, PYGB, PYGL, QPRT, QTRT2, RAB7A, RAB9A, RABEPK, RAD21, RAD23B, RAD51AP1, RALY, RAP1A, RAP1B, RBBP4, RBBP5, RBM14, RBM3, RBMX, RBPJ, RCC1L, RCL1, RCN1, RCSD1, REEP6, REXO2, RHAG, RIDA, RIOK1, RIOK2, RNF113A, RNF181, RO60, RPIA, RPL10, RPL10A, RPL11, RPL12, RPL13, RPL18A, RPL22, RPL23, RPL23A, RPL24, RPL26, RPL27, RPL3, RPL30, RPL34, RPL35A, RPL37A, RPL4, RPL5, RPL6, RPL7, RPL8, RPL9, RPLP2, RPP14, RPP25, RPS10, RPS11, RPS12, RPS13, RPS14, RPS15A, RPS16, RPS17, RPS19, RPS20, RPS21, RPS23, RPS24, RPS25, RPS27A, RPS29, RPS3, RPS3A, RPS4X, RPS5, RPS6KB1, RPS7, RPS8, RPS9, RPSA, RRAGA, RRAGC, RRAS2, RRBP1, RRM2, RRM2B, RRP15, RRP9, RTN3, RTN4, RUVBL1, RUVBL2, RYBP, S100A6, SAFB, SAFB2, SAP18, SARS2, SART1, SCAF11, SCAMP2, SCAMP3, SCAMP4, SDF4, SDHB, SDSL, SEC22B, SELENBP1, SEMA4C, SEPHS1, SEPHS2, SEPSECS, SERBP1, SERPINF1, SGSH, SHMT1, SHMT2, SIAE, SLC16A1, SLC19A1, SLC1A4, SLC1A5, SLC25A3, SLC25A5, SLC2A1, SLC38A1, SLC38A5, SLC7A11, SLC7A5, SMC1A, SMC3, SMNDC1, SMS, SMTN, SMU1, SNAP23, SNAP29, SNCG, SNRPA, SNRPC, SNRPD2, SNRPD3, SNRPE, SNU13, SOD1, SOD2, SORD, SORT1, SPECC1, SPN, SPRYD4, SRP14, SRSF1, SRSF2, SRSF3, SRSF4, SRSF7, SRSF9, SSBP1, STAG2, STMN1, STMN3, STOML2, STRAP, STX12, STX7, SUCLA2, SYF2, TACC1, TACC3, TAF15, TANK, TATDN1, TATDN3, TCOF1, TCP1, TFAM, TFG, TFRC, TGFB1, THEM4, THNSL1, THOC5, TIMCC, TIMM10, TIMM13, TIMM44, TIMM8B, TIMM9, TIMP1, TK1, TKT, TMEM106B, TMF1, TMLHE, TMPO, TMSB10, TNFRSF8, TOMM70, TOP2A, TOR1A, TOR1AIP1, TP53I3, TPD52L1, TPD52L2, TPI1, TPK1, TPM1, TPM4, TRA2B, TRAP1, TRMT10C, TSC22D1, TSN, TSNAX, TSSC4, TTN, TWSG1, TXN, TXNDC9, TXNL4A, TXNRD2, UBAP2, UBAP2L, UBQLN1, UQCRB, UQCRH, UROD, USP39, UTP14A, UTP15, UTP4, VAMP8, VBP1, VCL, VCP, VDAC1, VDAC2, VIM, VRK3, WARS1, WBP4, WDFY1, WDR43, WDR89, YBX1, YBX3, YEATS4, ZC3H18, ZC3H4, ZCCHC8, ZCCHC9, ZMAT2, ZNF622, ZNF830, ZRANB2, ZYX
Column: 42003_2021_2306_MOESM5_ESM.xlsx-Dat5semiexpl-x
Caption: at least 5% more variance90 than the sigmoid model does alone (see Supplementary data **2**)  Supplementary Data 2

Genes (116): ACOT7, APOBR, ASPM, ATP1A1, ATP1B3, BLTP1, BSG, BUD13, CASC3, CCDC86, CD47, CD55, CD63, CEP83, CETN3, CIAO2A, CMAS, CSRP1, CSTF2, CTSZ, CUX1, DAP, DDB2, DHX8, DLAT, DLST, DNASE2, EIF4B, ENSA, EXOSC2, EXOSC5, EXOSC6, EXOSC7, EXOSC8, EXOSC9, FLOT1, FLOT2, FTH1, FTL, GLRX, GM2A, GSTO1, H1-2, H1-5, HEXIM1, HMGN5, HNRNPAB, HNRNPD, HNRNPDL, HPS3, ICAM5, LMAN2, LSM6, LYSMD1, MARCKS, MCAM, MCCC2, MED16, MIER1, MRPL12, MRPL19, MRPL46, MRPS28, MTREX, NIF3L1, NUCLEOLIN, PDAP1, PQBP1, PSMB7, PTPRA, PTPRC, PURA, PURB, QPRT, RAP1B, RAP2B, RCHY1, RCSD1, RHOXF2, RP2, RPL11, RPL12, RPL13, RPL19, RPL28, RPL35, RPL35A, RPL5, RPL7, RPS12, RPS21, RPSA, RRAGC, RRP15, RTN4, SCAF1, SERBP1, SFN, SLC1A5, SLC25A5, SLC2A3, SLC7A5, SNRPC, SPEN, SRSF1, TBC1D22B, TFRC, TPM4, TRMT10A, TXNL4A, VDAC2, WBP4, WIPF1, ZCCHC3, ZMAT2, ZNF853
Column: 42003_2021_2306_MOESM5_ESM.xlsx-atpsemiexpl-x
Caption: at least 5% more variance90 than the sigmoid model does alone (see Supplementary data **2**)  Supplementary Data 2

Genes (301): ABCC4, ABHD10, ACIN1, ADA, AGA, AHNAK, ALAD, ALDOA, AP4S1, APEH, APOBR, APRT, ARGLU1, ARMC8, ARPP19, ATP1B3, ATP5IF1, ATP5PO, ATP6V1D, BAG2, BCAP31, BCL9L, BIRC6, BLMH, BLTP1, BNIP2, BOLA3, BRIX1, BTF3L4, C1QBP, CALU, CARHSP1, CAST, CAT, CCDC86, CCDC91, CCDC97, CCT5, CD2BP2, CHKB, CIRBP, CLIP1, CLIP2, CPSF1, CREBBP, CRYZL1, CTH, CYCS, DAP, DBN1, DCD, DCTN2, DDOST, DDRGK1, DKC1, DLAT, DLST, DNAJC8, DNAJC9, DNPEP, EEA1, EEF1B2, EFTUD2, EIF1AX, EIF3A, EIF3C, EIF3D, EIF3E, EIF3G, EIF3H, EIF3L, EIF3M, EIF4B, ENSA, ERH, ESF1, EXOSC1, EXOSC2, EXOSC4, EXOSC5, EXOSC6, EXOSC7, EXOSC8, EXOSC9, FHL2, FIP1L1, FKBP7, FTH1, FTL, FUS, GEMIN6, GMNN, GNPDA1, GNPDA2, GOLGB1, GOT1, GOT2, GPATCH11, GPATCH8, GRIPAP1, GSR, GUSB, H1-2, HDGF, HEMGN, HEPH, HERC1, HMGN2, HMGN5, HNRNPA2B1, HNRNPAB, HNRNPD, HNRNPDL, HPRT1, IKBKG, ISY1, ITIH4, KCTD3, KTN1, LAMP2, LEO1, LIMA1, LIMD1, LIMS1, LSM2, LSM6, LTF, MANF, MAP1A, MAP4, MARCKS, MARCKSL1, MCCC2, MED13, MED13L, MED8, METTL5, MFAP1, MIX23, MPHOSPH6, MRPL15, MRPS27, MTFMT, MTREX, NACA, NASP, NCOA6, NEBL, NECTIN2, NEFH, NES, NHLRC3, NIF3L1, NIPSNAP3A, NKAP, NOAZFP, NOLC1, NPC2, NT5C, NUCLEOLIN, NUDT21, NUDT5, NUP62, OPTN, PDAP1, PDCD5, PDCL3, PELP1, PHAX, PHF5A, PITPNA, PLCH1, PNISR, PNN, POLA2, PPP1R14C, PPP1R9B, PRKDC, PRKRIP1, PRPF19, PRPSAP2, PRR12, PRRC2A, PRRC2C, PSMA1, PSMA2, PSMA3, PSMA4, PSMA5, PSMA6, PSMA7, PSMB1, PSMB2, PSMB3, PSMB4, PSMB5, PSMB6, PSMB7, PSMB8, PSMC1, PSMC2, PSMD1, PSMD11, PSMD12, PSMD14, PSMD2, PSMD3, PSMD4, PSMD6, PSMD7, PSMD9, PTAR1, PTPA, PTPRC, PUM2, PURA, PURB, QPRT, RAB11B, RAB12, RABEP1, RBKS, RBM8A, RBX1, RCN1, RCSD1, RIDA, RPL10A, RPL18A, RPL35A, RPL6, RPL7, RPL8, RPP14, RPP40, RPS12, RPS27A, RRBP1, RRM2B, RRP15, RSL1D1, RYBP, SAFB, SAFB2, SART1, SCAF11, SDCCAG8, SEPSECS, SERBP1, SF3B4, SH3BGRL, SLC16A1, SLC1A5, SLC2A3, SLC7A5, SNRPA1, SNRPB, SNRPB2, SNRPC, SNRPD2, SNRPD3, SNRPF, SOD2, SRSF1, SRSF2, SRSF5, SRSF7, STIP1, STX4, SYNCRIP, SYNGR2, TAF15, TANK, TBC1D14, TBC1D22A, TCOF1, TMA7, TMEM102, TONSL, TPD52L2, TPM4, TRPV2, TXNDC9, TXNL4A, UBR4, UBR5, USP39, VCL, VCP, WARS1, WDR43, YBX1, YBX3, ZC3H18, ZC3H4, ZCCHC8, ZFPM1, ZNF326, ZNF787, ZNRD2, ZZEF1
Column: 42003_2021_2306_MOESM5_ESM.xlsx-stasemiexpl-x
Caption: at least 5% more variance90 than the sigmoid model does alone (see Supplementary data **2**)  Supplementary Data 2

Genes (1010): AARS2, ABCE1, ABCF2, ABHD10, ABRAXAS1, ACAA2, ACAD10, ACAD8, ACAD9, ACADM, ACADS, ACADSB, ACADVL, ACAT1, ACAT2, ACIN1, ACO2, ACOT13, ACOT7, ACOT9, ACOX1, ACSF2, ACSF3, ACTC1, ACTR10, ACY1, ADA, ADAM10, ADH5, AFG1L, AGA, AGO2, AGPS, AHCY, AHCYL2, AHNAK, AIFM1, AK2, AK3, AKAP8, ALAD, ALDH18A1, ALDH1A1, ALDH1A2, ALDH1B1, ALDH1L2, ALDH2, ALDH4A1, ALDH5A1, ALDH6A1, ALDOA, ALDOC, ALYREF, ANAPC4, ANTXR2, APEH, APIP, APOB, APOBEC3G, APOBR, ARG2, ARGLU1, ARL6IP1, ARL6IP4, ARL8B, ARPC1A, ARSA, ARSB, ASAH1, ASXL1, ATF1, ATOX1, ATP5F1A, ATP5F1B, ATP5F1C, ATP5F1E, ATP5IF1, ATP5PB, ATP6V1A, ATPAF1, ATPAF2, AUH, BABAM2, BAG3, BANF1, BAX, BCAP31, BCAT1, BCAT2, BCKDHA, BLMH, BNIP2, BOLA3, BPGM, BPHL, BPNT1, BSG, BTF3, BTF3L4, BYSL, C1QBP, CALB1, CALM1, CALU, CANX, CAPRIN1, CARS2, CASC3, CASK, CASP3, CASP6, CAST, CAT, CBR4, CCAR1, CCDC117, CCDC12, CCDC124, CCDC50, CCDC86, CCDC9, CCT2, CCT3, CCT4, CCT5, CCT6A, CCT7, CCT8, CD47, CD53, CD59, CD63, CD81, CDC42BPA, CDK7, CDKN1B, CDV3, CETN2, CFDP1, CFH, CHAF1B, CHCHD2, CHCHD3, CHCHD4, CHCHD5, CHCHD7, CHMP4A, CHMP4B, CHMP5, CHTF8, CKS1B, CLPB, CLPP, CLPX, CLSPN, CLTA, CLTB, CLTC, CLYBL, CNOT12, CNPY3, COA4, COG8, COPS3, COPS8, COQ8A, COQ9, COX4I1, COX5A, COX5B, COX6B1, CPOX, CPQ, CPT2, CRAT, CREB1, CRELD2, CRYM, CS, CSRP1, CSTA, CSTF1, CSTF3, CTBP1, CTCF, CTH, CTTN, CUTA, CWC15, CYB5R2, CYB5R3, CYCS, DAP, DAP3, DARS2, DBN1, DBT, DCAF13, DCD, DCTD, DDB1, DDX21, DDX23, DDX49, DECR1, DGUOK, DHRS2, DHRS4, DHTKD1, DIABLO, DICER1, DKC1, DLAT, DLD, DLST, DMTN, DNAJC14, DNASE2, DNLZ, DNPEP, DPP7, DTD1, EARS2, ECH1, ECHDC1, ECHDC3, ECHS1, ECI1, ECI2, ECM1, EDARADD, EDF1, EEA1, EEF2, EFTUD2, EIF3A, EIF3L, EIF4A3, EIF4B, EIF4EBP1, EIF6, ELAVL1, ELMO1, ELP4, EMD, EMG1, ENO1, ENO2, ENO3, ENSA, ERH, ETFA, ETFB, ETFRF1, ETHE1, EXOSC1, EXOSC2, EXOSC3, EXOSC4, EXOSC5, EXOSC6, EXOSC7, EXOSC8, EXOSC9, FAH, FAHD1, FAHD2A, FAM107B, FAM171A2, FARS2, FASTKD2, FASTKD4, FASTKD5, FBXL19, FCGR2C, FDX1, FDXR, FECH, FEM1B, FGGY, FH, FHL1, FHL3, FIP1L1, FKBP3, FMC1, FN3K, FN3KRP, FNBP4, FOXRED1, FTH1, FTL, FUBP1, FUCA1, FUS, FXN, GALNS, GAPDH, GAR1, GATB, GATC, GCDH, GCSH, GEMIN5, GEMIN6, GFM1, GGH, GK, GLRX, GLRX2, GLRX5, GLS, GLUD1, GLUD2, GM2A, GMNN, GMPR, GMPR2, GNG5, GNPDA1, GNPDA2, GNS, GOLGA2, GOLIM4, GOT1, GOT2, GPALPP1, GPHN, GPN1, GPN2, GPN3, GPRIN1, GRPEL1, GRPEL2, GRSF1, GSR, GSS, GSTK1, GSTT1, GTPBP10, GTPBP3, GUSB, H1-10, H1-2, H1-5, H2AC7, HACL1, HADH, HADHA, HADHB, HARS2, HBA1, HBD, HBE1, HBG1, HBZ, HCLS1, HDHD2, HDHD3, HDHD5, HEMGN, HEXIM1, HIBADH, HIBCH, HINT2, HMBS, HMGB1, HMGCL, HNRNPA2B1, HNRNPAB, HNRNPC, HNRNPD, HNRNPDL, HPRT1, HSCB, HSD17B10, HSD17B8, HSDL2, HSPA5, HSPA8, HSPA9, HSPD1, HSPE1, HTRA2, HYPK, IARS2, ICAM1, ID1, IDH2, IDH3A, IDH3B, IDH3G, IFITM1, IGF2BP2, IGF2BP3, IGF2R, IGSF8, IKBKG, IL18, ILF2, ILF3, IMMT, IMPA1, INTS11, INTS4, INTS8, ISCA2, ISCU, ISOC2, ISY1, ISYNA1, ITGA5, ITGB1, ITPA, JPT1, JUND, KCMF1, KCTD10, KCTD5, KGD4, KHK, KIAA1143, KTN1, KYAT3, KYNU, L2HGDH, LACTB2, LAMP1, LAMTOR2, LAMTOR3, LAMTOR5, LARS2, LASP1, LDAF1, LDB1, LDHA, LDHB, LGALS3BP, LIAS, LIMA1, LLGL2, LMAN1, LMNA, LNPEP, LNPK, LONP1, LPIN3, LRPAP1, LRPPRC, LRRFIP1, LRRFIP2, LSM1, LSM2, LSM3, LSM4, LSM5, LSM6, LSM7, LSM8, LTV1, LYRM1, LYRM2, LYRM7, MACROD1, MAGEA4, MAK16, MAN2B1, MANF, MAP4, MAPDA, MAPT, MARCKS, MARCKSL1, MARS2, MAST2, MCAM, MCAT, MCCC1, MCCC2, MDH2, MDP1, MECR, METAP2, METTL5, MFAP1, MIPEP, MIX23, MLYCD, MMAB, MMUT, MNAT1, MOCS1, MOCS2, MRM1, MRM3, MRPL12, MRPL17, MRPL37, MRPL39, MRPL49, MRPL53, MRPS12, MRPS15, MRPS2, MRPS22, MRPS23, MRPS26, MRPS27, MRPS28, MRPS31, MRPS34, MRPS35, MRPS5, MRPS6, MRPS7, MRPS9, MRRF, MSRB2, MT1E, MT2A, MTCP1, MTDH, MTFMT, MTHFD1L, MTHFD2, MTHFSD, MTO1, MTREX, MTRF1L, MYADM, MYL4, NACA, NADK, NAGA, NAPRT, NARS2, NAXD, NAXE, NCOA6, NDUFA2, NDUFA5, NDUFA6, NDUFAB1, NDUFAF2, NDUFB9, NDUFS1, NDUFS2, NDUFS3, NDUFS4, NDUFS6, NDUFV1, NDUFV2, NDUFV3, NECTIN2, NENF, NF2, NFS1, NFU1, NFYA, NHERF2, NHLRC3, NHP2, NIF3L1, NIPBL, NIPSNAP1, NIPSNAP2, NIPSNAP3A, NIT1, NME1-NME2, NME3, NME6, NMNAT1, NOL11, NOL7, NOLC1, NOTCH1, NPC2, NPM3, NPTN, NQO2, NT5C, NT5DC2, NT5DC3, NUBPL, NUCB1, NUCB2, NUCKS1, NUDT16, NUDT19, NUDT5, NUDT6, NUDT8, NUP50, NUTF2, OAT, OGDH, OPHN1, OXCT1, OXNAD1, OXSM, PAFAH1B1, PAICS, PAK1IP1, PARN, PARS2, PC, PCBD1, PCBD2, PCCA, PCCB, PCK2, PCNP, PDAP1, PDCD5, PDCL3, PDHA1, PDHB, PDHX, PDK1, PDLIM1, PDPR, PDSS1, PDSS2, PDXK, PDXP, PELP1, PFDN5, PFDN6, PFKL, PFKM, PFKP, PGAM1, PGM2, PGP, PGRMC2, PHACTR4, PHB1, PHB2, PHF5A, PITRM1, PLA2G15, PLD3, PLRG1, PLSCR1, PLXNB2, PMPCA, PMPCB, PNO1, PNPT1, POLDIP2, POLG, POLG2, POLR1B, POLR1G, POLR2A, POLR2D, POLR2G, POLR2I, POLR2K, POLR3F, POLRMT, POP5, PPA2, PPAT, PPCDC, PPIF, PPOX, PPP1CC, PPP1R11, PRCC, PRDX3, PRDX4, PRKCSH, PRKDC, PRMT5, PRPF19, PRPF3, PRPF4, PRPS1, PRPS2, PRPSAP2, PRRC1, PRRC2A, PRRC2C, PRTFDC1, PSAP, PSMA1, PSMA2, PSMA3, PSMA4, PSMA5, PSMA6, PSMA7, PSMB1, PSMB2, PSMB3, PSMB4, PSMB5, PSMB6, PSMB7, PSMB8, PSMB9, PSMC1, PSMD1, PSME3, PSME3IP1, PSMG3, PSMG4, PSPH, PTCD3, PTER, PTGES2, PTGFRN, PTGR3, PTMA, PURA, PURB, PVR, PWP2, PYCR1, PYCR2, PYCR3, PYGB, PYGL, QPRT, QRSL1, QSOX1, QTRT1, QTRT2, RAB5C, RAD21, RAD23B, RAD51AP1, RALY, RAP1A, RAP1B, RAP2B, RAP2C, RARS2, RBBP5, RBM3, RBM42, RBMX, RCC1L, RCL1, RCN1, RCSD1, RDH13, REEP6, REXO2, RFC3, RFXAP, RHAG, RIDA, RIOK1, RIOK2, RMDN1, RNF113A, RNF4, RO60, RPIA, RPL10, RPL10A, RPL11, RPL12, RPL13, RPL18A, RPL22, RPL23A, RPL24, RPL26, RPL27, RPL3, RPL30, RPL34, RPL35, RPL35A, RPL37A, RPL38, RPL4, RPL5, RPL6, RPL7, RPL8, RPL9, RPLP2, RPS10, RPS11, RPS12, RPS13, RPS15, RPS15A, RPS16, RPS17, RPS19, RPS20, RPS21, RPS23, RPS24, RPS25, RPS27A, RPS3, RPS3A, RPS4X, RPS5, RPS6, RPS7, RPS8, RPS9, RPSA, RRAGC, RRBP1, RRM2, RRM2B, RRP15, RRP9, RSL1D1, RTN3, RTN4, RUVBL1, RUVBL2, SAFB, SAFB2, SARS2, SART1, SCAMP2, SCAMP3, SDF4, SDHA, SDHAF3, SDHB, SDSL, SELENBP1, SEPHS1, SEPHS2, SEPSECS, SERBP1, SFN, SGSH, SHMT1, SHMT2, SIAE, SLC16A1, SLC1A4, SLC1A5, SLC25A1, SLC25A3, SLC25A5, SLC29A1, SLC30A1, SLC39A14, SLC7A1, SLC7A11, SLC7A5, SLC7A6, SLTM, SMC1A, SMC3, SMNDC1, SMS, SMU1, SNAP23, SNAP29, SNAPC5, SNCG, SNRNP27, SNRPA, SNRPA1, SNRPB, SNRPB2, SNRPC, SNRPD1, SNRPD2, SNRPD3, SNRPE, SNU13, SOD1, SOD2, SORD, SORT1, SPN, SPRYD4, SRP14, SRSF1, SRSF2, SRSF3, SRSF5, SRSF7, SRSF9, SSBP1, STAG2, STC2, STMN1, STMN3, STOML2, STT3A, STX3, STX7, SUCLA2, SUCLG1, SUCLG2, SUPV3L1, SYF2, SYNGR2, TACC3, TACO1, TARS2, TATDN1, TATDN2, TATDN3, TCOF1, TCP1, TFAM, TFB1M, TFB2M, TFR2, TFRC, THEM4, THNSL1, THOC5, THOC6, TIMCC, TIMM10, TIMM13, TIMM44, TIMM8A, TIMM8B, TIMM9, TIMP1, TK1, TK2, TKT, TKTL1, TMEM106B, TMF1, TMLHE, TMPO, TMT1A, TNFRSF8, TNIP2, TOR1AIP1, TP53I3, TPD52L2, TPI1, TPK1, TPM1, TPM4, TPX2, TRA2B, TRAP1, TRMT10C, TRMT2B, TRMT61B, TRMU, TSN, TSNAX, TSSC4, TTN, TUFM, TWSG1, TXN, TXNDC9, TXNL4A, TXNRD2, UBAP2, UBAP2L, UBQLN1, UBXN2A, UQCRB, UQCRC2, UQCRFS1, UQCRH, UROD, USP39, UTP14A, UTP15, UTP4, VAMP8, VARS2, VBP1, VCL, VCP, VDAC2, VDAC3, VIM, VTN, VWA8, WARS2, WBP11, WDFY1, WDR43, WDR89, XPNPEP3, YBX1, YBX3, YEATS4, ZC3H18, ZC3H4, ZCCHC8, ZDHHC5, ZFAND6, ZMAT2, ZNF414, ZNF579, ZNF622, ZNF691, ZNF830, ZNRD2, ZRANB2, ZYX
Column: 42003_2021_2306_MOESM5_ESM.xlsx-dat0semiepl-x
Caption: at least 5% more variance90 than the sigmoid model does alone (see Supplementary data **2**)  Supplementary Data 2

Genes (342): ABHD10, ABRAXAS1, ACAA2, ACADM, ACADS, ACADVL, ACAT1, ACIN1, ACOT13, ACOT9, AIFM1, AK2, AK3, ALDH1B1, ALDH2, ALDH5A1, AMPD3, API5, ARF1, ARPC1A, ATOX1, ATP5F1A, ATP5F1B, ATP5F1C, ATP5IF1, BANF1, BCAP31, BOLA3, BSG, BTF3, C9orf78, CALU, CAPRIN1, CASK, CASP6, CBR4, CCDC124, CCT4, CCT5, CCT6A, CDC42BPA, CDV3, CFDP1, CHAF1B, CHCHD10, CLTA, CLTB, CMC4, CNOT12, CNPY3, COX5B, CREB1, CRYL1, CSTF3, CTBP1, CTTN, CWC15, CYCS, DCAF13, DDX49, DECR1, DGUOK, DHRS4, DIABLO, DLAT, DLD, DLST, DMRT1, DNLZ, ECH1, ECHS1, ECI1, EDARADD, EDF1, EEA1, EFTUD2, EIF3L, EIF4B, EIF6, ELMO1, ENSA, ERH, ETFA, ETFB, EXOSC1, EXOSC2, EXOSC3, EXOSC4, EXOSC5, EXOSC6, EXOSC7, EXOSC8, EXOSC9, FAHD1, FBXL19, FBXO42, FDX1, FGGY, FIP1L1, FNBP4, FTL, GATD3, GLUD1, GLUD2, GM2A, GMPR, GNG5, GNPDA1, GNS, GOLGA2, GOT1, GOT2, GSR, HACL1, HADH, HARS2, HDHD3, HIBADH, HINT2, HMGCL, HNRNPAB, HNRNPDL, HPRT1, HSD17B10, HSD17B8, HSPD1, HSPE1, HTRA2, IARS2, IDH2, ILF2, ILF3, IMPA1, INTS4, ISCU, ISOC2, ISY1, ITPA, KGD4, KLHL18, KRT1, KRT10, KRT2, KRT5, KRT9, KYAT3, LAMTOR2, LARP4, LMNA, LSM1, LSM2, LSM3, LSM4, LSM5, LSM6, LSM7, LYRM1, LYRM2, LYRM4, LYRM7, MACROD1, MAN2B2, MANF, MAP4K4, MAPT, MARCKS, MCCC1, MCCC2, MDH2, METAP1D, METTL5, MFAP1, MIX23, MLYCD, MMAB, MMUT, MNAT1, MRPL12, MRPS27, MTHFD2, MTREX, MYDGF, NACA, NCSTN, NDUFA5, NDUFAB1, NDUFS1, NDUFS2, NDUFS3, NDUFS4, NDUFS6, NDUFV1, NDUFV2, NFU1, NHERF2, NIPSNAP1, NIPSNAP2, NIPSNAP3A, NOL11, NOLC1, NSF, NT5DC2, NUCB1, NUCKS1, NUP50, OAT, OXNAD1, OXSM, PAICS, PAK1IP1, PARN, PDAP1, PDCD5, PDF, PDHA1, PDHB, PDHX, PDPR, PDZD11, PELP1, PHF5A, PLXNB2, PNMT, POLR2G, PPA2, PRDX3, PRDX4, PRKDC, PRMT6, PRPF19, PRPF3, PRPF4, PRRC2A, PRRC2C, PRTFDC1, PRXL2B, PSMA2, PSMA3, PSMA4, PSMB2, PSMB4, PSMB5, PSMB7, PSMB9, PSME3, PSMG3, PTPN18, PTRHD1, PWP2, PYCR1, PYCR2, PYGL, QDPR, QPRT, QTRT2, RAD23B, RBKS, RCC1L, RCL1, RCSD1, RIOK1, RPL12, RPL13A, RPL17, RPL23A, RPL27A, RPL30, RPL7, RPL9, RPLP2, RPS11, RPS12, RPS13, RPS16, RPS18, RPS19, RPS20, RPS21, RPS28, RPS3, RPS4X, RRM2B, RRP15, RRP9, RUVBL1, SARNP, SART1, SDHA, SDHB, SEPSECS, SERBP1, SHKBP1, SHMT2, SMNDC1, SNRPA1, SNRPB2, SNRPD3, SOD2, SPRYD4, SRSF1, SRSF5, SSBP1, STX3, STX7, SUCLG2, TAS2R1, TCP1, TFAM, TFRC, THEM4, THOC5, TIMCC, TIMM10, TIMM13, TIMM8A, TIMM9, TK1, TMF1, TMPO, TP53I3, TPD52L2, TPM4, TRAP1, TSSC4, TWSG1, TXN, TXNDC9, TXNL4A, TXNRD2, UBAP2L, UQCC1, UQCRB, USP39, UTP15, VCP, WDR43, WDR89, XPNPEP3, XRCC4, ZCCHC8, ZNF830, ZRANB2
Column: 42003_2021_2306_MOESM5_ESM.xlsx-pabsemiexpl-x
Caption: at least 5% more variance90 than the sigmoid model does alone (see Supplementary data **2**)  Supplementary Data 2

Paper: PMC8241860
